Paper: PMC4525178 (part 1 of 4)
Source: Rummagene, which extracts columns of genes from supplementary tables. Genes are given as human symbols even where the study used another organism, and not in the table's order.

Column: ncomms8866-s5.xlsx-LigandReceptorExpression-ApprovedSymbol
Caption: Supplementary Data 4Ligand and receptor repertoires of 144 primary cell types
Genes (1340): TLR6, SLIT3, IL10RB, PTCH1, POMC, TSPAN1, IFNA1, ANGPT4, FZD9, YARS1, EREG, IFNA17, EPHA5, CXCR3, HMGB1, F12, ICAM5, ATP1A3, MRC2, ICAM2, THBD, LEPR, UTS2B, CDH5, FBN1, APLP2, TLR9, GFRA3, ERBB4, CAV1, PTGDR, COL18A1, FGFR4, DCBLD2, ATRN, ROR2, PLAT, UNC5C, CORT, UNC5B, RNASE2, OLFM2, CCL3L3, PLG, ULBP2, CCR4, ADCY8, MFNG, COL4A2, TFPI, IFNGR2, TNFSF14, NPPB, GDF10, COL11A1, RAMP3, ITGA2, TNFSF4, CLDN4, LAMB2, CXCR5, C1QB, BMP7, FGF23, NPBWR1, HSPG2, HLA-G, ENG, FGA, GUCA2B, MBL2, ITGA9, IFNLR1, RPH3A, ADAM12, F13A1, CCL8, FPR1, LILRA3, FGF6, ITGAM, UNC5A, TFRC, INSR, CRIPTO, CHAD, CCR2, ALK, TIMP1, CCL24, FAP, TLR5, NRCAM, EPHB4, NTN4, IGFL2, VTCN1, AVP, INS, IL1RN, TMEM67, ROBO4, FPR3, COL4A6, TNFSF9, LTBP1, SERPING1, NCAN, NECTIN3, PLSCR4, PROCR, RLN2, SSTR1, GFRA4, LPAR3, GAST, CDH6, CLEC10A, THBS1, PDGFD, GNAI2, TNC, BAMBI, LINGO1, TAC3, TNFRSF1A, AGTR2, LHCGR, IL17RA, ECM1, SEMA6D, PTMA, AGRN, TNFSF12, CXCL12, IGFLR1, EFNB3, SEMA6A, CSH2, LAMC1, BGN, ADAM10, MMP13, GPI, IL3RA, TLR4, SLC18A3, CHRM3, PTCH2, RIMS2, F2RL3, CSF2, TGFA, HRAS, GABBR2, SMO, ADGRB2, IL9, SCGB3A2, HLA-A, C1QA, NTRK1, ROBO1, SSTR4, SFRP1, ESAM, TNFRSF25, SOST, SEMA4A, SEMA3B, ITGA2B, ITGAD, ICAM4, TNFRSF8, PIGF, TGFBR3, IL18, ITGB1, LYZ, COL6A1, BMP10, IL1RAP, GNB3, UCN, IFNL3, IL12A, VCAN, RXFP2, TIE1, AVPR2, CXCL16, SORCS3, ERG28, CD74, HEBP1, IGF2, GDF2, CD34, PTPRA, SCGB1A1, OGFR, RSPO4, HCRT, PHEX, VIM, IFNA5, BMPR2, FZD10, TNFRSF1B, MOG, OXT, IFNA13, ANOS1, BMP3, IL27, PPY, CALCRL, TRAF2, CCL25, CXCL3, NT5E, CD55, SEMA4F, CCL16, NID1, NRG2, ADORA2B, PODXL2, NPY, ACKR3, PRL, OPRM1, CNTNAP2, CCL20, FZD5, MC4R, CNTF, SPP1, IL2RB, CCK, LRRC4, P2RX7, GAS6, GUCA2A, TACR3, CPAMD8, THPO, PROC, CGN, KIDINS220, IAPP, TEK, ADORA1, AHSG, TMEM222, NLGN3, IL38, ZNRF3, IL15RA, EPOR, DLK2, KIR2DL3, S1PR4, BMP15, ITGB8, VLDLR, RARRES2, IL1R1, MUC2, SFTPA2, CNR1, GPR39, IL5RA, GH1, LGR4, C3AR1, HLA-F, EDA2R, FGF7, KCNA3, GPR75, IFNAR1, NPY2R, CD44, SCN5A, FGF3, FZD8, ITGAL, DLL3, ACVR2B, FGG, OPRL1, C4A, BDKRB2, GALR1, GPR135, TGFB3, P2RY12, CD109, LCN1, PLGRKT, COL13A1, SCARF1, PPBP, FZD1, IGF2R, COL4A1, TNFRSF19, NMUR2, CRH, FGF5, ASIP, FASLG, NMBR, IL7, CHRM1, ALB, FLT1, CD9, ADGRE2, TGM2, TNFRSF9, LIFR, IL23A, COL7A1, SEMA4C, GALP, COL4A5, LTA, GHR, C5AR1, PGRMC1, IL11, CCL7, LPAR2, FGF18, TMPRSS6, LAMA2, BTLA, CCR1, IFNL1, CLEC4M, PODXL, LAMP1, XCL1, GAL, GCGR, NLGN2, ADCY1, IL11RA, PI3, ICAM1, NCAM1, C1QTNF5, ROBO3, MYOC, LAMA5, SEMA4B, RSPO3, F11R, IFNA8, FGF21, ACVR1C, KIR2DS4, SELL, WNT3, PECAM1, CFTR, AMELY, SHANK1, CD19, CALR, AVPR1B, NRG1, NTN3, FGF14, SSTR3, MARCO, KCND1, IL22RA1, HBEGF, CD28, ANGPT2, GPC5, CXCR2, NOTCH2, NRSN1, IL17F, MLNR, ADRA2B, CCN2, FGF10, PMCH, ITGA6, ITGB6, INHBB, GPR37L1, DRD4, DEFB4B, HCRTR2, CXCR4, CCL1, GHRHR, OSTN, SELP, GCG, PTPRD, CMKLR2, DCC, IGF1, IL17A, CSF2RB, GPR151, AZGP1, IL21, GPC3, NPNT, KCND2, LILRB2, CXCR1, TNFSF13B, PTPRU, IL3, CDH10, RHAG, KLRC2, APOB, KLK3, SIRPB1, HLA-E, DDR1, MCHR1, SSTR2, CD1A, COL2A1, FGFR2, PTH, OSM, CD63, HHIPL2, MUSK, MMP1, PROK1, FGF1, AFDN, LGR5, VANGL1, IL20, IL2RG, NPSR1, LPL, SLIT2, GREM1, RSPO1, NPY4R, PRLHR, NODAL, P2RY14, OMG, VEGFC, ROR1, SEMA3A, PTGDR2, NXPH3, TNFSF18, JAG2, ERBB2, UNC5D, PTPRF, LAMC2, LTF, EDN3, PTH1R, TAC1, WNT4, CXCL1, EFNA1, AXL, TGFBR1, GDF9, ICAM3, TG, IL20RA, A2M, MTNR1B, APOC3, WNT16, IL26, ITGAX, ITGAE, RIMS1, UTS2, CALCB, TCTN1, ADAM9, COL9A1, SERPINC1, RXFP3, TCN2, WNT5A, PTPRG, KIR3DL2, HSP90AA1, QRFP, SEMA3F, CD1B, FGL1, FARP2, IFNA4, LRP5, ACKR1, CD151, LTB, PLXNB3, CTHRC1, THBS2, WNT7A, BST1, IL36R, NPFFR2, GPR162, NXPH1, FLT3, NTNG2, CRLF1, CATSPER1, MPL, RAMP1, DLK1, MC2R, LCN2, KCNJ15, OLAH, CSF3R, MFAP5, INHBC, CCL4, IL6ST, NPY1R, NTNG1, IL27RA, GDF5, NOTCH1, DLL1, PSEN1, IL31, EFNB1, EPHB6, PIP, IL23R, PRLR, LEFTY2, MAGED1, JAG1, COL9A3, CALCA, SFTPA1, OLR1, FZD2, TNFRSF21, BMP6, IFNA2, BDKRB1, FXYD6, EFNB2, QDPR, EPHA3, HJV, KRTAP4-12, PLA2R1, MTNR1A, CD82, MET, F9, GP9, PLAUR, RLN1, APP, MEPE, IL6R, TACR1, LEP, ITGA5, ADCYAP1R1, IL20RB, KREMEN2, SEMA4G, AMH, EPHA7, DEFB103B, LY6G6C, ORM1, PLXNA4, FLT3LG, PLXNB1, CELA3B, CRHR1, LIF, CCL2, EDIL3, LYVE1, TBXA2R, SCN8A, BMP5, LRP11, CFH, PTHLH, CNTN2, BRS3, ANGPTL4, ADCY9, RLN3, HCRTR1, ADM, MMP2, GRP, LPAR4, KIR2DL1, FAS, DRD2, TREM2, ACVR1, NRG3, AMFR, CP, GPIHBP1, NID2, FGF12, FZD4, ITGA3, IL7R, JMJD6, GIP, IFNA21, APCDD1, SEMA3G, PCSK9, NECTIN2, LGR6, PROK2, MCHR2, LDLR, C4B, ITGA7, LPAR1, ADGRL1, F7, PTPRS, HTR2C, COL17A1, LRP8, PDGFRB, CNTNAP1, NPR3, NTF4, CNTFR, ITGB3, CCKAR, TNFSF15, CCN1, CD3D, ZG16B, IFNA7, TIMP2, LRP1B, COL3A1, VEGFA, PENK, SORT1, FCN2, OCLN, MCAM, MMP24, LRP4, CLDN2, LIPC, IBSP, OXTR, FBLN1, GIPR, QRFPR, SDC3, GUCY2D, C5, FST, CCL3, MST1R, CD36, NTN1, SDC2, HRG, CCR6, CXCL11, F2, EPHB1, MC1R, DLL4, FZD6, CD79A, COL4A4, CCR10, NPR1, CDH1, IL12RB1, GFRA2, SERPINA1, PLXNA1, ITGA4, TNF, IGFBP4, B2M, MELTF, NRP2, NOTCH4, LIN7C, CCL15, CCRL2, PYY, COL8A1, IL25, SCARB1, C6orf15, RAET1E, IL13RA1, SELPLG, PSAP, IL12RB2, SCGB3A1, GH2, INHA, IL4, TACR2, IL9R, SPINT1, IGFL3, NCR3, MMP7, NPFFR1, CDH2, IFNA10, PLXNB2, ADGRL4, CLEC2B, CALCR, EDNRB, HTR6, PTGIR, ADRB2, GP1BB, IL12B, BMP8B, RTN4R, NRXN3, NCSTN, GRIN2D, NPR2, FGFR1, LSR, ITGAV, PSPN, APLN, SDC1, DEFB4A, CCL19, CANX, FGFRL1, NECTIN4, ACVRL1, NGFR, TGFBR2, RXFP4, ADIPOR2, SERPINA7, GHRH, EDAR, CD177, CCL14, TNFRSF14, C3, PROKR2, EFNA3, ST14, MAS1, INSL5, KCNJ4, SERPINE2, COL9A2, DEFB103A, DHH, IFNA14, NPPA, ARF1, LAMC3, RAMP2, EPHA2, LRP6, ANGPTL3, SEMA7A, INHBA, CCR9, HFE, ADM2, CXCL13, TRH, ASIC3, IL18R1, ITIH2, COL4A3, CLCF1, KIR3DL1, AGT, KLB, SORL1, COL1A1, ZP3, HTR2A, NRXN1, MC5R, ITGB5, IL15, UCN3, APOE, FCER1A, TNFRSF17, NTS, LAMA1, NLGN1, CLEC11A, MLN, FSHB, ASGR2, CCL22, SST, PTDSS1, KIT, OSMR, NTSR1, FGF20, MST1, TNFRSF10B, SLIT1, ANXA1, TF, SSTR5, CXCL6, SPON2, GSTP1, NDP, KLRC1, EFNA5, RELN, CMKLR1, TAC4, AMHR2, EFNA2, F10, NOTCH3, TYROBP, EGFR, CD180, ADCY7, LRP1, TNFRSF13C, CCL28, PDAP1, NGF, NTF3, ABCA1, AMELX, BMP2, BMP4, FGF2, PROS1, PTH2, VIPR2, SLC17A7, CD3G, KLRK1, IFNAR2, CD72, GRM5, CD24, GYPE, GRIN2C, IL21R, ITGB4, AGRP, IL17RC, HGF, P4HB, SCTR, RPS19, NPB, KLRD1, WNT2, RGMB, PRLH, CCL26, NPTN, LY96, MRGPRX1, PTN, LAMA4, CCL21, SEMA3D, CD46, ADGRG1, MC3R, CEL, IL6, NPPC, SEMA3C, LRP2, IL17RB, AQP1, ITGA10, FIRRM, VIP, MATN1, PTGS2, OBP2A, ANGPTL1, LHB, VEGFB, TSLP, TIMP3, COL1A2, BOC, EPGN, SDC4, LRPAP1, IFNA6, GPC1, CX3CR1, PRSS23, LGALS3BP, PAPLN, KISS1R, CD5L, NTRK2, FGFR3, LMBR1L, GPC4, PTPRB, FPR2, ADIPOR1, SLC16A4, CD48, PRND, F11, GDNF, UTS2R, TLR1, IL1R2, KLRG1, CCL13, CCR5, TNFSF10, EPHA6, IL4R, COL6A2, GLP1R, IL19, MAG, TNFRSF13B, PLA2G10, ADAM17, GZMB, CD5, SLC18A2, BDNF, TNFRSF10A, NRG4, GLP2R, TLR2, PTH2R, ATP6AP2, LAMA3, ADGRL2, PON2, CDH19, GDF7, SEMA3E, ORAI2, IL13, RXFP1, CNTN4, NRP1, IL22RA2, TGFB2, SAA1, FAT4, PDGFRA, CSF2RA, IFITM1, F2RL2, CR1, IL17B, SIRPA, CSH1, ADRB3, S1PR5, TNFRSF11A, MRGPRX2, SLPI, COL6A3, ACKR5, NPVF, MFAP2, CXCL8, CD47, TNFSF11, KDR, TSHR, SHH, CD70, IL2RA, EPHA8, LIPH, S100A9, MSTN, IFNA16, TGFB1, CDH7, IFNL2, AANAT, PGF, LY6G5C, IL24, CD4, NPS, FGF17, CD40, CSF1, COLQ, ACE, RPSA, MADCAM1, FGF4, CCR3, NRXN2, REN, SLC45A3, RTN4, NAMPT, HLA-C, LAMB3, PLXNA3, TNFRSF6B, GHRL, WNT3A, GALR3, TFR2, EBI3, HRH4, SLC37A1, BMPR1B, RTN4RL1, ITGB7, CHRNA4, PLXNC1, MUC7, FGF8, VWF, DYSF, ITGB2, ASGR1, FN1, GRPR, ERBB3, FGF16, C4BPA, CGA, GPR37, KREMEN1, ADAM23, LRRC4C, EDN2, PLXND1, ROBO2, PLD2, VCAM1, CRP, TNFRSF11B, FGF11, NMS, DKK2, CD53, LTBP3, RYK, GNAS, AGR2, EPO, COL14A1, PVR, IGF1R, CELSR1, GHSR, CXCL10, DCHS1, CXCR6, STRA6, XCL2, SFTPD, SLC40A1, OR1G1, IL16, ADIPOQ, LPA, PGAP6, SERPINE1, F2R, BCAM, LTBR, EFNA4, CCKBR, SLC16A2, RBP3, PDGFC, COL5A3, RSPO2, NECTIN1, MFGE8, F2RL1, CNTN1, IL1B, UCN2, AGTR1, TSHB, ADCYAP1, CCL3L1, FGB, CCL18, SLC9C2, GRM1, CTF1, CSF1R, ADRA2A, NMB, BMPR1A, INHBE, PF4, IL1RAPL1, RET, IFNGR1, GPHA2, VIPR1, EPHA1, NTSR2, C5AR2, GPC2, CD247, FGF9, NPBWR2, GNRH1, FBLN2, KITLG, DDR2, TYRO3, CAMP, XCR1, TNFSF8, KIR2DL4, CCL23, MERTK, CD27, EGFL8, MFRP, IL22, CCR7, DCN, COL5A2, PKM, CSF3, HAS2, PDYN, GDF11, F8, SPINK1, ACVR2A, PROKR1, NPFF, CXCL5, FGF19, GALR2, WNT11, LYPD3, CFAP276, KCNJ10, SEMA5A, CCL11, ADAM15, CX3CL1, NXPH2, ITGB3BP, EGF, SIRPG, LAMB1, SORBS1, PTPRZ1, ITGA11, FSHR, CD81, TNFRSF4, SLC44A5, NEO1, IL10RA, TNFSF13, S1PR3, IFNW1, NMUR1, MMP12, VASP, HLA-B, FZD3, GUCY2C, CSPG4, EFEMP2, ANGPTL2, DKK1, CSHL1, GP1BA, TRHR, NRTN, ACKR4, GNRH2, CCL17, GDF6, IL10, DPP4, ADAM2, SEMA4D, BTC, SHBG, EDA, RGMA, FGF22, IFNB1, APOD, S1PR1, TRAF3, LILRB1, C1QTNF1, IL5, BCAN, VEGFD, CXCL9, PNOC, IL1A, ACKR2, DEFB1, ART1, FGF13, CACNA1C, PLAU, L1CAM, ARTN, NPW, COL5A1, AVPR1A, INSL3, KEL, SYTL3, ADAM28, VTN, CCR8, SELE, ACVR1B, TNFRSF10D, CUBN, TNFRSF18, NPY5R, S100A8, TNFRSF12A, IFNG, PLXNA2, PDGFB, CCL27, EDN1, EDNRA, HMMR, APLNR, CD40LG, WNT7B, IL13RA2, IL34, BEX3, KNG1, NTRK3, CD14, HHIP, FZD7, RHBDL2, MIA, RBP4, SCT, IL2, AREG, IL18RAP, NMU, FCGR1A, OR1E1, KISS1, PTPRM, CD93, CGB8, CACHD1, ANGPT1, CDON, GJB2, HP, LACRT, GNRHR, CXCL2, IL31RA, CLEC3A, FLT4, LY86, EPHB2, ITGA1, TNFRSF10C, DSCAM, PDGFA, CCL5, EPHA4, OPRK1, EFEMP1, IHH, PLTP, WNT1, OPRD1, MDK, SLC5A11, MMP9, IGFL1, EPHB3, ITGA8, GFRA1, F3, CRHR2

Column: ncomms8866-s4.xlsx-B_Cells_Proteome_and_haematlas-ApprovedSymbol
Caption: Supplementary Data 3Comparison of receptors and ligands detected in B cells by CAGE with protein evidence (proteome and literature)
Genes (383): PODXL, TGFBR2, EPHB1, FGA, MEPE, HMMR, ITGAE, CNTN2, ABCA1, SORL1, TNFSF10, KIT, ADIPOR2, COL13A1, TLR6, GNAS, EPHA5, TNFRSF13C, ITGA10, CCR7, RNASE2, LMBR1L, CD70, CD36, IFNGR1, F13A1, CMKLR1, COL14A1, RXFP1, PSEN1, CCL16, PLXNB2, IL21R, ITGB2, ITGA7, MIA, POMC, TMEM222, TG, SEMA4D, ADGRB2, PECAM1, EPHA4, KCNA3, RPS19, HLA-E, AHSG, MFNG, TNFRSF13B, CXCR5, HLA-B, TGM2, CCL24, ICAM2, TMEM67, APOB, CSF2RB, CCL3, MCAM, CD72, ITGB1, TACR1, F7, THBS1, KDR, IL1RAP, RPH3A, SLIT2, SCARB1, COL5A2, EDIL3, IL7R, LTB, FGFR3, HLA-G, TNFRSF1B, GRIN2D, FGG, SLIT1, GP1BA, ITGB5, LAMB2, F11R, IL16, LRP1B, GPI, CACNA1C, ALB, LTF, TNFSF13, HEBP1, CD44, S1PR1, ITGB3, LAMA2, VCAN, FGFR1, ANXA1, IL10, PLXNB3, THBD, ITIH2, NPR3, TNFRSF14, APLP2, VCAM1, LAMB1, MET, HLA-C, TIMP2, VLDLR, EPHB6, COL3A1, EPOR, TRAF2, ITGA11, L1CAM, FGFR4, OGFR, GZMB, CD40, NPNT, NOTCH2, C5AR1, SMO, JAG2, EPHB3, S100A9, IL2RG, PIGF, IGF1R, NTN3, CD82, PLD2, CD27, APP, PLG, LRP6, FLT3LG, LRPAP1, FGB, GP9, RYK, CXCL8, FGF3, PIP, ITGA4, CXCR4, FLT4, ANGPT4, CD46, PDGFRB, ITGA5, IGFLR1, JMJD6, SERPINA7, PNOC, CANX, SEMA4B, ATP1A3, C3, ITGB7, HRAS, CNTN4, CD74, PTPRB, IL7, FLT1, UCN, CD24, TNFSF12, C4A, LEP, CD4, CD9, IL27RA, NOTCH1, ADAM17, ITGB3BP, CFTR, HTR6, AMH, HCRT, DCN, NECTIN3, EFNA4, LAMP1, LPA, CD93, CD5, PTGS2, LILRB2, SSTR3, BTLA, NRCAM, CD81, CD14, IL10RA, TLR2, SHANK1, ALK, LIN7C, ITGAM, CCL5, ITGAL, ITGA2, FBN1, IL15RA, LCN2, PLXND1, TNF, PTMA, ITGA2B, P2RY14, COL1A1, ICAM3, FLT3, INHA, CR1, LILRA3, LRP1, ADAM10, ADAM28, CD19, ORAI2, GPC4, ARF1, SEMA4A, IL1B, INHBA, EPHB2, HSP90AA1, CCL28, SLC37A1, ERG28, KLK3, BST1, ITGB8, EFNA3, TLR9, TYROBP, PPBP, FAT4, ADCYAP1R1, HSPG2, CHRM1, AMFR, IGFBP4, B2M, GDF5, IL4R, VASP, S100A8, GRIN2C, IFNAR2, HLA-A, NCSTN, EPHA2, NT5E, HHIP, TGFBR1, EPHB4, TGFB1, PSAP, CSPG4, SORT1, MMP9, EPHA8, APOE, FGF10, PTDSS1, ITGAD, PLGRKT, KIR3DL1, RTN4, NRG2, LILRB1, CSF1, IFNGR2, EPHA6, FPR1, IFNAR1, LAMA1, HFE, TNFSF9, TCTN1, CD63, SEMA4F, CALR, GNAI2, TLR4, DYSF, IL17RA, THBS2, FAS, SERPINE1, PLXNC1, TNFRSF10B, NTSR1, GCGR, TNFRSF17, C4B, FBLN2, CCL13, SEMA4C, IL10RB, PDGFRA, ST14, LRP2, PTCH2, CCR6, SHBG, LSR, CD180, CD53, ICAM5, TFRC, IL6, ASGR1, GRM5, SERPINA1, EPHA7, RELN, SLIT3, LRRC4C, ITGA9, TNFSF13B, PLXNB1, SORBS1, HMGB1, ICAM1, PLXNA4, PLTP, LTBP1, PVR, CXCL2, AFDN, IL2RA, CNTNAP2, CCR10, GAS6, EPHA3, SEMA7A, ATP6AP2, UNC5B, SELL, PDAP1, CD55, YARS1, NAMPT, VIM, IL23R, ADIPOR1, ADRB2, FGF7, MERTK, VWF, COL4A4, VEGFB, ITGAX, PF4, HLA-F, LY86, RPSA, CUBN, LAMA5, TF, SELPLG, IGF2R, IFNG, SELP, GNB3, ANGPT1, PTCH1, CD79A, CD47, FGFR2, NPR1, GPR37, NRXN2, IL6ST, GSTP1, TNFRSF10A

Column: ncomms8866-s3.xlsx-All_Pairs-Ligand_ApprovedSymbol
Caption: Supplementary Data 2Curated and putative ligand-receptor pairs in human
Genes (702): PDYN, CEL, ADAM23, DLL3, NUCB2, IFNA1, GDF7, ZP3, C4B, EDN1, TNFSF18, CP, LAMB3, WNT2, SERPINC1, AGT, DLK1, IFNB1, C1QA, HLA-A, CGN, IL16, PLAT, PDGFB, NPFF, SFRP1, ADAM2, COL4A4, ANGPT1, INSL5, CD5L, LY6G5C, HP, UCN3, FGA, TAC3, CRP, FGL1, FGF16, GIP, NTN4, AREG, IHH, CSH1, RLN1, HDC, RLN2, CCL11, MFAP2, PDGFA, EFEMP2, TAC1, COL14A1, NLGN3, SFTPD, TIMP1, COL6A3, LIF, DEFB103B, COL4A1, PF4, GPI, MELTF, CCL1, EPO, UCN2, SHH, IL24, AHSG, CALM3, EGF, AVP, ECM1, NTF4, TNFSF13B, EFEMP1, COL9A3, COL5A1, IL18, ANGPTL4, TFPI, TSHB, FGF2, ICAM2, NAMPT, DEFB1, LAMA5, COL4A5, TNC, IL19, VEGFA, TSLP, IL26, ADAM10, F13A1, PODXL2, SAA1, IL34, VEGFC, OXT, SPINK1, COL5A2, EDA, ANGPTL1, XCL2, NLGN2, P4HB, ICAM4, GDF9, SEMA6A, DLL1, MFNG, KNG1, WNT3A, IFNA7, CLCF1, SHBG, NRG3, WNT5A, IL1B, SEMA4A, TNFSF9, COL9A2, MEPE, ZG16B, RARRES2, LEFTY2, SEMA4G, OSM, NRTN, GDF11, JAG1, PTH, CCN2, LTBP1, FGF21, GAD1, HLA-C, NRG2, DHH, FGF1, NMU, PPY, SEMA3D, GH2, HAS2, WNT4, CFH, DLK2, RIMS2, IGF2, HLA-B, TPH1, TNFSF15, VASP, BMP7, IGFBP4, TNFSF13, RBP3, C5, BCAN, BTLA, ICAM5, AGRP, FLT3LG, EDN2, FGF22, ARF1, HRG, CRIPTO, IL13, ANGPT2, COL7A1, EFNA4, NPY, PDGFC, BTC, IL7, MMP13, CELA3B, IL15, SEMA3A, COL4A2, COL6A2, CALR, IL9, IL5, LTBP3, CCL19, PYY, APOE, VCAN, CCL21, VTN, HSPA1A, PTHLH, CUBN, POMC, NPB, IL31, ALB, FGF12, GHRH, PMCH, NDP, ITGB3BP, SEMA7A, GUCA2B, LGALS3BP, CCL15, INS, CFAP276, SLPI, APLN, CCL20, GDF5, SLIT3, TNFSF11, HSP90B1, NPS, CCL4, SEMA4F, MMP2, SEMA4D, COL11A1, LY86, FASLG, PTN, RBP4, CALCB, LRP1B, IL38, RSPO3, CXCL1, ACE, IFNL1, SORBS1, DSCAM, PSEN1, INHBB, IFNL2, ANXA1, EFNA1, CXCL2, MMP1, EFNB2, CGA, EGFL8, COL9A1, COL18A1, SEMA3B, GCG, CCL26, NPPB, PAPLN, C1QTNF5, HCRT, BMP5, CXCL3, FST, FBN1, OSTN, FSHB, TNFSF14, MIA, CCL7, COL8A1, IL17F, IL25, COL3A1, SERPINE2, MMP12, LIPH, SHANK1, PLTP, RSPO1, SCT, QRFP, MBL2, NTF3, NGF, NTNG2, C4BPA, MUC2, NTN1, UCN, WNT3, BMP8B, CALCA, EFNA5, YARS1, LRPAP1, IFNA16, CCL5, RELN, EFNB3, RLN3, GDNF, GNRH1, CCL3L3, IL3, EDIL3, SYTL3, ANGPTL3, XCL1, AANAT, IFNA5, OLAH, SST, NTS, CXCL8, SERPINE1, ASIP, UBA52, CCL25, ANGPT4, NMS, IGFL2, LYPD3, DUSP18, INHA, COL2A1, EFNA3, NTN3, RGMB, AMH, CCL14, AMELY, PTDSS1, MFAP5, GDF10, FGF11, LAMA1, L1CAM, LAMC2, CD55, HHIPL2, IL23A, FCN2, BMP4, ADAM15, IL27, INHBE, PCSK9, C1QB, THPO, FGG, IL10, HMGB1, PIGF, HRAS, CTF1, GSTP1, PRL, INSL3, EBI3, FAT4, CCL2, FGF18, PTGS2, NXPH3, PENK, C4A, TNFSF8, GAL, IFNL3, TCN2, BMP15, PDGFD, GREM1, TCTN1, FGF9, ADAM9, PROK1, HBEGF, UTS2, NPPC, PNOC, CRH, BMP6, NRG4, TGFB3, SFTPA1, RNASE2, TAC4, FGF5, DCN, IFNA2, FIRRM, RGMA, PODXL, IFNA6, CSH2, LTF, GDF6, TRH, CGB8, IL1A, SEMA6D, IFNA14, PI3, AMELX, PLA2G10, NCAM1, LPL, OMG, MLN, SOST, COL6A1, WNT1, ICAM3, GHRL, LAMA2, CNTF, SEMA3G, AFDN, HLA-G, APOB, NCAN, CD40LG, RPH3A, TIMP3, ARTN, CCL27, MADCAM1, JAG2, HGF, SCGB1A1, LAMB2, CDH1, THBS1, MFGE8, F7, NRG1, APOC3, HEBP1, CSF1, NPVF, CCL3L1, CSHL1, TNFSF12, B2M, PDAP1, PROS1, MDK, CD70, CALM1, SERPINA1, IL17B, CCL3, GALP, DLL4, FARP2, LCN2, LAMC1, NPNT, CD24, F2, FGF4, LAMA4, F9, PRSS23, SEMA3C, DEFB4A, ADAM17, CCL24, VIP, CCL17, DKK1, NPW, IL22, CXCL12, GNAI2, IGFL1, CORT, RSPO4, MSTN, PPBP, BMP3, CD34, CNTN4, NID1, IFNA17, SCGB3A2, KRTAP4-12, NMB, IAPP, LIPC, GRP, CCL8, F11, TNFSF10, LHB, IFNA8, INHBA, WNT7B, TGFB2, ADAM12, PLG, HLA-E, PON2, UTS2B, KISS1, VWF, VCAM1, WNT7A, MYOC, QDPR, ANGPTL2, ADAM28, PRLH, SEMA5A, IL12B, IL2, CCL23, CPAMD8, ADIPOQ, FGB, FGF6, GDF2, MST1, LAMB1, BGN, NXPH1, SFTPA2, CLEC11A, COL4A3, FN1, HSP90AA1, ITIH2, SEMA4B, FGF10, KLK3, INHBC, PSAP, CCK, PROK2, AGRN, S100A8, CXCL9, LEP, SERPINA7, WNT11, RPS19, C1QTNF1, RIMS1, SELPLG, IFNA10, CSF2, PIP, CXCL13, CNTN2, CXCL10, SERPING1, GAS6, ANOS1, CXCL11, IL4, OBP2A, TNF, BMP2, VEGFD, IL12A, VEGFB, LACRT, PKM, NLGN1, WNT16, PDX1, NPPA, IL1RN, COL1A2, CALM2, OLFM2, COLQ, SCGB3A1, RSPO2, CSF3, NID2, ORM1, IL6, NXPH2, BDNF, TGFB1, CX3CL1, CCN1, TGM2, SPP1, CXCL5, PTH2, TIMP2, GZMB, NTNG1, CCL22, RTN4, ADM2, CTHRC1, FGF19, THBS2, SLIT2, FBLN1, FGF3, EREG, GNAS, FBLN2, FGF17, HSPG2, DEFB103A, COL4A6, FGF23, NODAL, CCL16, TNFSF4, F12, MUC7, FGF7, ULBP2, LIN7C, IL20, IFNA13, LCN1, PLAU, BMP10, TGFA, PSPN, TF, IBSP, ICAM1, LPA, EDN3, C6orf15, SEMA4C, TG, FGF20, SPINT1, MMP7, COL1A1, CXCL6, GAST, KITLG, A2M, FGF14, GPC3, S100A9, GNB3, F10, IL21, SPON2, PROC, LAMC3, CAMP, CD14, F8, ALOX5AP, LTB, BST1, GH1, VIM, LYZ, DKK2, SLIT1, LAMA3, REN, AZGP1, RAET1E, GUCA2A, FGF13, APP, SEMA3E, IFNA21, COL5A3, C3, IGF1, IL17A, EFNA2, IFNG, DEFB4B, CHAD, CCL28, MMP9, APOD, GNRH2, ADM, ADCYAP1, LTA, CXCL16, EPGN, CLEC3A, IFNW1, PGF, IL11, PRND, FGF8, IGFL3, IFNA4, GPHA2, PTMA, MATN1, EFNB1, CCL13, CCL18, SEMA3F

Column: ncomms8866-s3.xlsx-All_Pairs-Receptor_ApprovedSymbol
Caption: Supplementary Data 2Curated and putative ligand-receptor pairs in human
Genes (690): CD151, CD1A, ITGA6, ITGA2B, SSTR3, CD27, NTSR2, CCKBR, CDH5, IL17RA, S1PR5, GFRA1, OPRD1, HRH4, NECTIN4, TNFRSF10B, CDH7, EPHA1, PLXNC1, CRHR2, PTH2R, HTR1F, BMPR2, RHAG, S1PR4, ADIPOR2, LINGO1, KEL, PTGDR, KDR, SCARB1, GRPR, ADRA2B, NPR3, ABCA1, GRM4, PTPRF, TNFRSF14, PLXNB1, IL1R1, NPR1, ASGR1, TNFRSF17, SMO, RXFP4, CALCRL, IL10RB, DRD4, F11R, PLPP6, GFRA4, SCN10A, SLC16A4, CACHD1, OCLN, ITGAE, HCRTR1, APLNR, AGTR1, TNFRSF4, AGR2, INSR, GABBR2, IL12RB2, LRRC4, MYLK, KCNA3, GRM7, ADCY8, NMUR1, NTRK2, NPFFR1, DDR1, CDH10, TLR2, GRM5, IL22RA2, NRXN3, GP1BA, OGFR, ITGB6, KIR3DL1, PTPRS, ADGRL2, KISS1R, ERBB3, CSF2RB, IL17RC, LRRC4C, RXFP3, KCND2, KLRD1, PLAUR, KIR2DS4, MAG, BMPR1B, HTR2B, MET, TNFRSF19, LRP4, ERAP1, SLC16A2, GPC1, KIR3DL2, BDKRB1, SLC5A11, JMJD6, BCAM, BMPR1A, CALCR, FZD9, IFNAR1, NPY2R, P2RY12, RHBDL2, IGFLR1, HTR4, EGFR, HTR1B, CSF2RA, S1PR1, DRD2, LPAR2, PROKR2, EPHB6, IL17RB, ADCYAP1R1, DCHS1, NMUR2, SDC4, ADGRL4, LYVE1, TFR2, CLEC2B, TACR1, SELP, ITGAM, PTPRG, GYPE, NPR2, MOG, TLR9, CD180, SSTR2, ROBO4, IL11RA, MCHR1, ERBB4, UNC5D, MCAM, RPSA, CMKLR1, PDE1A, FCER1A, EDAR, NT5E, TNFRSF10D, NPY5R, VIPR2, LY6G6C, TNFRSF10C, CDH19, ST14, LRP5, IFNGR2, TMPRSS6, SDC2, IL21R, SLC44A5, VTCN1, CCR8, KLB, LPAR3, LMBR1L, TLR7, HMMR, LPAR4, EPHB3, KCND1, ITGB2, TYRO3, GPC4, IL2RB, CD47, NPBWR1, HTR2C, ADGRE2, ASGR2, IL6ST, GHR, ITGB5, ZNRF3, SIRPA, NECTIN2, ACKR5, TNFRSF11A, FZD7, CFTR, FCGR1A, LHCGR, GHRHR, ITGA4, ITGB3, LPAR1, TGFBR2, ADGRG1, NRP2, RYK, OPRM1, IL18RAP, IL12RB1, TNFRSF1A, ITGAV, CCR5, CHRM1, CCR7, ALK, PROKR1, GIPR, ASIC3, MYLK2, NEO1, ITGA2, F2RL2, FAP, IL2RA, NMBR, PTPRZ1, GPC2, NOTCH1, QRFPR, GPR75, MFRP, KREMEN2, PLXNB2, IL36R, ADORA2B, BDKRB2, CNTN1, OR1G1, GPR151, FZD1, ACKR1, RAMP3, CDON, EPHA8, GP1BB, GALR3, GRM3, CD79A, IL13RA2, CCR6, CD28, F2RL3, NOTCH4, IFITM1, PRLHR, PDE1B, PLXND1, ITGA11, C3AR1, ESAM, UTS2R, SSTR5, IL13RA1, CANX, PGAP6, TSHR, PVR, ITGB7, GRIN2D, CNGA2, LDLR, NCR3, TGFBR1, CACNA1C, GUCY2D, SLC18A3, LEPR, GLP1R, SORL1, CXCR1, EDA2R, GRIN2C, IL1R2, LILRB1, ITGA3, PLGRKT, LTBR, CSF3R, ITGB8, TRAF3, PLXNA4, IL23R, FZD2, PTPRA, PLA2R1, ADCY7, EPHA7, CD72, ADCY9, EPHA2, IL3RA, NPBWR2, DCC, KCNJ15, HHIP, ADIPOR1, RET, TEK, AVPR1B, IL9R, PTGIR, PTPRM, NPTN, MGRN1, BOC, HTR1D, APCDD1, TNFRSF10A, DPP4, ITGA5, LSR, TFRC, F3, PDGFRB, HTR7, EDNRA, GLP2R, CLDN2, ACKR3, IFNAR2, CRLF1, CNTFR, GHSR, CCR3, NOTCH2, SDC3, BEX3, SELE, PTPRB, CXCR5, ADGRB2, NPY4R, ACKR2, AQP6, KCNQ3, NECTIN1, OPRL1, ERG28, SLC37A1, FLT1, KREMEN1, CLEC4M, PTPRD, PTCH1, ROBO3, ITGA7, HTR2A, ACVR1, LGR6, TNFRSF13B, LRP2, KCNJ10, PLXNA3, STRA6, COL13A1, IFNLR1, ALOX5, CLDN4, ITGA10, SCN4A, FAS, IL20RB, ROBO2, OPRK1, GP9, HTR1A, TIE1, PLXNA2, PLXNA1, ROR1, PTPRU, HTR5A, FPR3, MMP24, GPR135, RTN4RL1, AGTR2, MERTK, KLRG1, TNFRSF21, LRP11, GPC5, F2R, LAMP1, EPHB2, CD74, TLR1, IL1RAPL1, CCR2, P2RX7, CD36, APLP2, TRHR, SIRPB1, TLR6, S1PR3, NPSR1, BAMBI, CRHR1, TLR4, NRSN1, XCR1, SELL, MRGPRX2, UNC5C, NRXN1, FGFR2, GFRA3, MPL, HTR1E, TNFRSF1B, FZD6, FSHR, ITGAX, CNTNAP1, IL15RA, LRP6, SLC2A2, FZD10, SLC9C2, KCNN4, FZD3, LY96, TNFRSF11B, TNFRSF25, KCNQ1, CCR4, KIR2DL1, KIDINS220, COL17A1, KCNQ5, ITGB4, AMFR, IGF1R, MAS1, ACVR2A, CX3CR1, NRP1, GUCY2C, CD9, IL7R, KLRK1, OXTR, MLNR, ERBB2, PHEX, GP6, PGRMC1, TSPAN1, CD4, ENG, ADRA2A, IL10RA, MRGPRX1, TMEM222, GFRA2, GNRHR, DYSF, FZD8, RXFP2, TNFRSF8, CD247, MC4R, RXFP1, FGFR3, ITGAL, HCRTR2, CCKAR, NTRK1, FPR2, TLR5, SSTR1, CD40, SCTR, SLC45A3, KIR2DL3, TACR3, ACVR1B, EPHB1, PLXNB3, C5AR2, NPY1R, IL18R1, CD44, CD19, ITGA8, PECAM1, LIFR, PDGFRA, CHRNA4, CXCR6, CD46, CD53, EPHA3, DLK2, CHRM3, CD81, LILRB2, AQP1, HRH2, SORCS3, ROR2, GPIHBP1, CD93, FPR1, IGF2R, NECTIN3, FZD4, DCBLD2, TGFBR3, LRP1, IL6R, SCN8A, KLRC2, ATP1A3, AVPR2, MUSK, GJB2, NTSR1, IL22RA1, GPR37, TYROBP, TNFRSF6B, MST1R, TMEM67, HTR6, TNFRSF12A, ORAI2, C5AR1, ATRN, EPHA6, MC2R, HJV, MC5R, MARCO, DDR2, HRH3, CXCR3, UNC5B, TBXA2R, FGFR1, MCHR2, PRLR, NGFR, SLC17A7, GCGR, HRH1, HLA-F, TRPC3, NOTCH3, EPHA4, CDH2, IFNGR1, CXCR4, ACVRL1, CD1B, AMHR2, KCNJ4, PTH1R, ITGB1, CD109, FGFR4, CCR10, IL27RA, PDE1C, TREM2, PLSCR4, PROCR, TNFRSF13C, VANGL1, CD3G, FLT3, CMKLR2, MIP, F2RL1, SIRPG, SORT1, ROBO1, HFE, UNC5A, CSF1R, ADRB2, CLEC10A, VIPR1, CD177, GPR39, RAMP2, OR1E1, ACKR4, IL2RG, NCSTN, EPHB4, MRC2, PLD2, IL1RAP, CELSR1, CSPG4, ACVR1C, EPOR, FZD5, CAV1, EPHA5, ADORA1, TNFRSF9, NRXN2, ACVR2B, GRM1, RTN4R, SDC1, GALR2, IL31RA, RAMP1, KLRC1, CD82, CNR1, BRS3, EDNRB, CDH6, P2RY14, MTNR1A, ITGA9, SSTR4, NPFFR2, CCRL2, NRCAM, GPR162, ART1, CATSPER1, CNTNAP2, AVPR1A, OSMR, MTNR1B, SLC40A1, PTCH2, CD63, ATP6AP2, IL20RA, GPR37L1, MC3R, TRPC5, CR1, CXCR2, IL4R, MAGED1, GALR1, CD48, FXYD6, ADRB3, TRAF2, ITGAD, LILRA3, SCARF1, VLDLR, SCN5A, SLC18A2, CCR9, CD5, OLR1, IL5RA, NTRK3, MC1R, LRP8, TNFRSF18, FGFRL1, CCR1, AXL, FLT4, LGR4, TACR2, THBD, ITGA1, ADCY1, KIT, ADGRL1, LGR5, CD3D, KIR2DL4, PTGDR2

Column: ncomms8866-s3.xlsx-All_Pairs-HPMR_Ligand
Caption: Supplementary Data 2Curated and putative ligand-receptor pairs in human
Genes (463): F13A1, TNFSF9, CCL27, NLGN3, TNFSF14, PLAT, ASIP, TNFSF10, ANGPT2, CCL3, LRPAP1, ADAM12, FGF20, SEMA6A, FGF10, FGF11, IL24, HRAS, APOB, NODAL, PPBP, PSPN, L1CAM, TAC4, SLIT2, THBS2, PDYN, GDF2, TGFA, MLN, NPPA, RLN1, TAC1, DLL3, PF4, SORBS1, DUSP18, HLA-C, EFNA3, LAMB1, PTGS2, CCL14, INHBB, TSHB, IHH, GNB3, NTNG2, LAMA1, FGF5, NGF, CD70, GAD1, INHBC, CCL5, COL2A1, C5, MADCAM1, RTN4, LIPH, TFPI, GDF7, CGA, IL9, CCL15, PDGFC, NCAM1, CCL20, CXCL6, GDNF, NPW, TPH1, CCL17, LTB, CCL24, HDC, CCL23, EFNA1, IL23A, SHANK1, CSF2, CALR, HSPA1A, TAC3, CCL1, NPPB, CCL11, CLEC11A, FGF17, DKK1, FGF2, TG, ADAM10, PROK2, KISS1, SERPINE2, INSL5, CCL21, ADAM2, IFNW1, CRIPTO, NLGN1, EDN3, SST, NRTN, IFNA1, UTS2, F7, DLL1, IL1B, F2, WNT7A, REN, PDGFB, DLL4, BMP2, SEMA3C, PLAU, FGF8, CRH, FGF14, CXCL5, APLN, HLA-G, FGF7, FGF19, GPI, FLT3LG, PDAP1, IL19, IL11, NPS, FGF18, JAG1, F8, SLIT3, AMH, NLGN2, GCG, IL5, CXCL2, TNFSF15, AREG, IL12A, SERPING1, SPP1, FGF4, CXCL13, CORT, IGF1, IL17B, RELN, NTN4, CCK, CAMP, SERPINA1, ICAM2, RSPO3, PRND, AGRP, RGMA, LAMA3, DKK2, GUCA2A, KITLG, CD34, NPPC, TNFSF13, TGM2, RSPO1, JAG2, TNFSF4, IL31, SERPINC1, GREM1, P4HB, RSPO2, PSEN1, AGT, IAPP, MSTN, LHB, IL12B, ICAM3, FGF3, GDF9, SOST, EDA, VEGFD, NID1, RLN2, CXCL3, INS, ICAM4, HBEGF, CD40LG, GAST, CSF1, OXT, TGFB2, PDX1, ICAM1, GHRL, OSM, IL10, NMU, MMP9, SEMA7A, FGF22, CD24, AANAT, BMP4, GIP, GDF11, LAMA2, PROS1, UCN, NTN3, AFDN, TNF, PTDSS1, OMG, NTN1, IL17A, ALB, FGA, UCN2, EFNB3, DHH, WNT5A, PNOC, GUCA2B, IL4, NPB, APOC3, IL1A, POMC, EFNA2, IFNL2, TRH, NRG2, GSTP1, ADM2, FST, ACE, CDH1, WNT4, NRG1, CALCA, IL3, MST1, NPFF, SFTPA1, THBS1, FGF23, NXPH3, IL18, ICAM5, LAMC3, PDGFD, TNFSF18, COL18A1, NTNG1, PTN, EPO, IL20, GHRH, IL7, NRG3, ANGPTL4, FGF6, IL13, TGFB1, UCN3, ULBP2, GNRH2, CD55, HSP90B1, COL5A3, VTN, RGMB, NMB, EDN2, IL25, MDK, BMP15, EREG, SCGB3A1, TNFSF12, SEMA3F, CCN2, ANOS1, COL1A1, NAMPT, PLG, PENK, IFNB1, EFNB1, EGF, PODXL2, HCRT, TNFSF11, SEMA4A, IGF2, CCL8, FGF21, GZMB, BTC, VWF, PTHLH, PTH, SLIT1, PGF, CXCL9, SEMA3E, CCL25, ADAM28, NXPH2, GAS6, PROK1, CNTF, C3, DEFB1, INHBA, SEMA3B, F9, CXCL10, SCT, SEMA4D, WNT7B, LAMA5, PROC, ANXA1, GAL, NDP, FN1, CFH, CX3CL1, IL21, NTF4, HAS2, ADM, LTF, SEMA5A, ADAM9, COL4A1, GALP, SEMA3A, ZP3, EFNB2, CCN1, BMP7, HSPG2, GNAI2, HLA-A, IL6, PRL, CXCL16, NPY, VIP, PTMA, WNT3, PSAP, PYY, CXCL11, NTF3, TF, TNFSF13B, LTA, CXCL1, ITGB3BP, NTS, NPNT, LAMB2, BDNF, APOE, LIF, CCL22, FGF13, LEP, ADAM17, INHA, LAMA4, WNT11, PMCH, GDF5, BMP6, GNRH1, CCL18, PPY, FGF12, BMP10, ADAM15, RARRES2, GRP, HGF, NMS, A2M, CCL13, TGFB3, VEGFC, SELPLG, FGF16, IFNL3, CXCL12, ARTN, EFNA4, GH1, PDGFA, THPO, HLA-E, RSPO4, SEMA6D, CCL7, CXCL8, NPVF, IL22, CHAD, GDF10, FGF9, LAMC2, VCAM1, CCL16, WNT1, ADCYAP1, CCL28, RLN3, FSHB, SERPINE1, VEGFA, ADAM23, IFNL1, ANGPT1, EFNA5, IL2, FASLG, PRLH, HLA-B, CCL26, AVP, XCL1, LEFTY2, GDF6, INSL3, CCL19, CALCB, SEMA4F, LAMB3, IFNG, MMP13, KNG1, NXPH1, EDN1, SHH, CCL2, ADIPOQ, CCL4, CLCF1, IL15, PKM, TNFSF8, MUC2, FGF1, GPHA2
